Source: Rummagene, which extracts columns of genes from supplementary tables. Genes are given as human symbols even where the study used another organism, and not in the table's order.

Genes (5): CDC25C, DDIT3, HSPA5, XBP1, GAPDH
Column: WJG-30-2564.nxml-Table_1-Gene; WJG-30-2564.nxml-Table_2-Antibody

Paper: PMC11135413
